Source: Rummagene, which extracts columns of genes from supplementary tables. Genes are given as human symbols even where the study used another organism, and not in the table's order.

Genes (5): APP DSCAM DYRK1A ITSN1 RCAN1
Column: v1.xml-Table_2-Gene

Paper: PMC4090020
